Paper: PMC10828464
Source: Rummagene, which extracts columns of genes from supplementary tables. Genes are given as human symbols even where the study used another organism, and not in the table's order.

Column: 41467_2024_44811_MOESM4_ESM.xlsx-Sheet1-genes
Genes (237): AHR, AIRE, ARG1, ARG2, ATG10, ATG12, ATG7, BATF, BAX, BCL2L11, BCL3, BLNK, BTK, BTLA, CARD9, CASP1, CASP10, CASP2, CCL18, CCL2, CCL20, CCL3, CCR1, CCR2, CCR5, CCR6, CD14, CD160, CD1A, CD1D, CD2, CD24, CD244, CD27, CD3D, CD4, CD48, CD58, CD74, CD79B, CD80, CD83, CD86, CD96, CDKN1A, CEACAM6, CEACAM8, CFH, CFP, CHUK, CIITA, CISH, CLEC4A, CLEC7A, CMKLR1, CR2, CRADD, CSF1R, CSF3R, CTNNB1, CTSC, CTSG, CTSS, CUL9, CX3CR1, CXCL1, CXCL10, CXCL2, CXCL8, CXCR1, CXCR2, CXCR6, DEFB103B, DUSP4, EGR2, ELP1, ENTPD1, EOMES, ETS1, FAS, FCER1A, FCGR2B, FCGRT, FYN, GZMA, GZMK, HAVCR2, HFE, HLA-A, HLA-DMA, HLA-DMB, HLA-DPA1, HLA-DPB1, HLA-DRA, HLA-DRB3, ICAM1, ICAM2, ICAM3, IDO1, IFI16, IFIH1, IFNA2, IFNAR1, IFNAR2, IFNB1, IFNG, IKBKB, IKBKE, IKBKG, IKZF1, IKZF2, IL10, IL10RA, IL11RA, IL12A, IL12RB1, IL15, IL16, IL1RN, IL23R, IL2RB, IL32, IL4, IL6R, IL6ST, IL7, IL7R, ILF3, IRAK2, IRAK4, IRF1, IRF3, ITGA2B, ITGA4, ITGA5, ITGAL, ITGAX, ITLN1, ITLN2, JAK1, JAK2, JAK3, KLRD1, KLRF1, KLRG1, KLRK1, LAIR1, LCK, LGALS3, LILRA1, LILRB1, LTA, LTB4R, LTB4R2, LTF, MAP4K2, MAPK1, MAPKAPK2, MARCO, MBP, MCL1, MR1, MSR1, MUC1, MYD88, NFATC1, NFATC3, NFKB1, NFKB2, NFKBIA, NFKBIZ, NOD1, NOD2, NOS2, NOTCH1, NOTCH2, NT5E, PDCD2, PECAM1, PLAAT4, PLAU, PLAUR, POU2F2, PRDM1, PRF1, PSMB10, PSMB9, PSMC2, PSMD7, PTGER4, PTGS2, PTPN22, PTPN6, RELA, RELB, RORC, RTRAF, S1PR1, SELPLG, SLAMF6, SMAD3, SMAD5, SOCS3, STAT6, STING1, SYK, TBX21, TCF4, TCF7, TFRC, TGFBI, TGFBR1, TGFBR2, TICAM1, TIGIT, TIRAP, TLR1, TLR4, TLR5, TLR7, TLR9, TNF, TNFAIP3, TNFRSF10C, TNFRSF14, TNFRSF1B, TNFRSF8, TNFRSF9, TNFSF10, TNFSF12, TOLLIP, TP53, TRAF2, TRAF4, TRAF5, TRAF6, TYK2
